Paper: PMC5316832 (part 1 of 3)
Source: Rummagene, which extracts columns of genes from supplementary tables. Genes are given as human symbols even where the study used another organism, and not in the table's order.

Column: ncomms14421-s10.xlsx-Cluster1-5-Unnamed_1
Caption: Supplementary Data 9Gene and lncRNA lists and clusters in co-expression network
Genes (259): ABCC11, ABHD16B, ACSBG1, ACSM6, ADGRF3, AMELX, ANGPTL7, ANKRD61, ANKUB1, APC2, ARL14EPL, ARL15, ASB14, ASCL3, ASCL5, ATP6V1C2, ATP8B4, AVPR2, B3GAT2, B3GNT4, BARHL1, BCAS4, BEST1, BORCS8-MEF2B, BTBD18, C10orf95, C11orf16, C11orf42, C14orf39, C1orf167, C20orf144, C22orf23, C2CD4D, C3orf22, C3orf49, C9orf50, CABP7, CBY3, CCDC152, CCDC179, CCDC39, CCDC70, CDRT15, CEACAM16, CEMP1, CFAP126, CFAP157, CFAP57, CFAP73, CHRNG, CIMAP1A, CLDN20, CLDN22, CLDN24, CLVS1, CMTM7, CNTD1, CPM, CRMP1, CTRL, CXCR5, DCDC2B, DEFB108B, DENND1C, DLEC1, DNAJB7, DND1, DOC2A, DRD5, ECSCR, EEF1A1, EMILIN3, ENO4, EPB42, ERVFRD-1, F11R, FAM161B, FAM184B, FAM186A, FAM217A, FAM221B, FBXW12, FFAR4, FKBP6, FNDC8, FNDC9, FPGT-TNNI3K, FSD2, GAPDHS, GCNT7, GLRA1, GNAT1, GNAT2, GNG13, GNG3, GNRHR, GP1BA, GPR151, GPR152, GPR17, GPR22, GPR45, GPRC5D, HARBI1, HAS3, HCRTR1, HEATR5B, HEPN1, HERC3, HPS3, HRNR, IDI2, IFITM5, IFNK, IL24, IL26, INSYN2A, INSYN2B, JSRP1, KBTBD4, KCNIP4, KCNK12, KDM4E, KLF17, KRT222, KY, LDHAL6B, LDLRAD2, LHFPL5, LHX4, LINGO3, LIX1, LRRC18, LRRC75A, LRRTM2, LSMEM2, MINDY4B, MLANA, MON2, MPIG6B, MPL, MPLKIP, MRPS27, MSMP, NME9, NNAT, NODAL, NPPA, NRAP, NRSN1, NT5C1B-RDH14, NTSR1, OPN1SW, OR10AD1, OR10G2, OR13D1, OR51B6, OR51I2, OR51M1, OR52B6, OR52D1, OR52W1, OR5K2, PABIR1, PABPN1L, PALM2AKAP2, PCBP1, PDC, PDZD9, PGLYRP1, PHOSPHO1, PHOX2A, PKD2L2, PKDREJ, PMCH, PP2D1, PPTC7, PRB4, PRR33, PRSS48, RAB14, RAB41, RAG2, RFPL3, RGL4, RHD, RHO, RNF113B, RPL10, RPL36A-HNRNPH2, RPS29, RSPH14, RSPH9, SAMD14, SARM1, SATL1, SCAF11, SERHL2, SERINC4, SLC19A1, SLC46A2, SLC5A2, SLFN14, SLFNL1, SMDT1, SMIM18, SMTNL1, SNX32, SOX15, SPAG8, SPATA31F1, SPATA31G1, SPATA46, SPATC1, SPDYA, SPDYE1, SPDYE2, SPDYE2B, SPDYE3, SPMIP2, SPRN, SRRM5, SVIL, SYCP3, SYN1, SYNC, TAC4, TBC1D28, TBC1D5, TDRP, TEDDM1, TEKTIP1, TH, THEM5, TMC3, TMEM135, TMEM186, TMEM79, TNFRSF6B, TNFSF12-TNFSF13, TNNI1, TP53TG5, TSHR, TSPAN16, TSPAN7, TSSK2, TSSK4, TTLL2, TVP23A, TXNL4B, UBR3, WDR38, XPNPEP3, YIPF4, ZACN, ZNF177, ZNF654, ZNF668, ZNF750

Column: ncomms14421-s10.xlsx-Cluster1-5-Unnamed_9
Caption: Supplementary Data 9Gene and lncRNA lists and clusters in co-expression network
Genes (508): AARD, ABCG4, ACBD7, ACP3, ACTC1, ADAM18, ADAM2, ADAMTS19, ADCY2, ADD2, AKNAD1, AMER3, AMHR2, AMPH, ANK1, ANKRD20A1, ANKRD30A, ANKRD30B, ANKRD30BL, ANKRD53, ANKRD62, APOBEC1, ARHGAP28, ARHGAP36, ARMC3, ATOH1, B3GALT1, BEND4, BOLL, BRSK1, C10orf53, C20orf202, C22orf42, C3orf70, C5orf52, C6orf118, C8orf58, CACNA2D3, CALN1, CARTPT, CBX2, CCAR2, CCDC181, CCDC190, CCDC63, CCDC8, CCKBR, CCL27, CCNA1, CCND2, CCNI2, CCNJ, CDH10, CDX2, CETN1, CFAP100, CFAP276, CFAP300, CFC1, CFC1B, CHGA, CHGB, CHRNA7, CHST6, CIMIP2C, CLCA1, CLRN1, CLUL1, CNGA3, CNIH2, CNMD, CNPY1, COL19A1, COL9A1, CPNE4, CR2, CRISPLD1, CRYGC, CTBP2, CTCFL, DCX, DDX25, DDX4, DEFA6, DEFB126, DISP3, DLGAP1, DLL3, DMRT1, DMRTC1, DMRTC1B, DNAI1, DNAI3, DNER, DPP6, DPPA2, DPPA3, DPPA5, DPY19L2, DPYSL5, DRC11, DTX3, EFR3B, EGFLAM, ELAVL4, ELOVL4, ENTREP2, ERVMER34-1, ERVV-2, EXOC6B, EZHIP, FAM162B, FAM163A, FAM167A, FAM178B, FAM181B, FAM227A, FAM90A1, FBN2, FERD3L, FGF20, FGF23, FGF9, FMN2, FOXD1, FOXG1, FOXR2, FRMD5, FSD1, FTHL17, FTMT, FUZ, FXYD7, FZD3, GABRA1, GABRB2, GAD2, GAGE1, GAGE10, GAGE12B, GAGE12C, GAGE12D, GAGE12E, GAGE12F, GAGE12G, GAGE12H, GAGE12I, GAGE12J, GAGE13, GAGE2A, GAGE2B, GAGE2C, GAGE2D, GALNT13, GALNT8, GALNTL5, GATA4, GBX1, GCNA, GCNT1, GCSAML, GHRL, GLB1L2, GNGT1, GPAT2, GPC2, GPM6B, GPR148, GPR156, GPR173, GRM1, GSG1, GYPE, H2AC1, H2BC1, HCRTR2, HDGFL1, HEPACAM2, HIF3A, HOXA9, HOXB8, HOXB9, HOXC10, HOXC11, HOXC13, HOXC4, HOXC9, HOXD13, HOXD3, HOXD8, HPCAL4, HTR2C, IGFL3, IGSF11, IHH, INSM1, IRS4, ISL1, ITGA2B, IZUMO2, KBTBD12, KCNA6, KCNB2, KCNH5, KCNK10, KCNQ2, KCNS1, KCNV1, KCTD12, KDM4D, KHDC1, KIF1A, KIF24, KIF5A, KLF14, KLRC1, KLRG2, KRTAP13-3, KRTAP19-1, KRTAP19-2, KRTAP19-3, KRTAP19-4, KRTAP19-5, KRTAP20-1, KRTAP20-2, KRTAP20-3, KRTAP22-1, KRTAP6-3, KSR2, LAMA1, LAMP5, LARGE1, LBX1, LCT, LDHAL6A, LGALS14, LMNTD1, LMO3, LMX1A, LRCH2, LRFN4, LRP2, LRRC34, LRRC43, LRRC49, LRRIQ1, LRRIQ4, LUZP4, LY75, MAGEA8, MAGEA9, MAGEA9B, MAGEB1, MAGEB17, MAGEB18, MAGEB2, MAGEB3, MAGI2, MAP9, MAPK15, MB21D2, MBOAT2, MECOM, MED12L, MEIOC, MFAP2, MGAM, MGAT3, MLF1, MLN, MMD2, MMP21, MORN5, MS4A15, MS4A8, MSLN, MSMB, MSX2, MUSK, MYO3A, NAA11, NAT14, NBPF4, NBPF6, NCAM2, NDP, NEFM, NETO2, NEUROD1, NEUROG1, NKAIN3, NKX2-4, NKX6-1, NKX6-3, NLGN4X, NMU, NOVA1, NOX5, NPTX1, NPY2R, NPY4R, NRK, NRN1, NTNG1, NUPR2, NYAP2, OLIG3, OPHN1, OR14K1, OR1J2, OR1J4, OR3A1, OR3A2, OR3A3, OR4E2, OR52E8, OR9A4, OSBP2, OTOP3, OTX2, OXGR1, PAGE2B, PAGE3, PANX3, PATE2, PAX9, PCLO, PDCL2, PDE6B, PEX5L, PGA3, PGA4, PGA5, PHC1, PLAAT1, PLAGL2, PLD5, PLEKHG4, PLEKHG4B, PLN, PNMA8A, POPDC1, POTEC, POTED, POTEI, POTEJ, POU3F3, POU6F2, PRAME, PRB3, PRDM5, PRKACG, PTCHD3, PTGER3, PURG, PVALB, PYDC2, PYGO1, RAB36, RAB38, RASL11A, RAX, RBM11, RBM46, RBMXL2, RCAN3, RFPL4B, RFX6, RGMA, RGS4, RGS7, RHOXF2, RHOXF2B, RIMBP2, RLN2, RNF175, RNF182, ROR2, RPRM, RSPO4, RUFY4, S100G, SALL3, SAMD7, SBK1, SCAI, SCG2, SCN3A, SCN5A, SELENOV, SEMA3A, SEPTIN14, SERPINB3, SERTM1, SGCG, SHOX2, SIX3, SLC10A4, SLC17A7, SLC18A1, SLC1A6, SLC22A14, SLC22A17, SLC24A2, SLC25A24, SLC27A6, SLC30A8, SLC7A4, SLC9A2, SNCA, SNCB, SNTG2, SOHLH2, SOX11, SOX2, SPACA1, SPAG6, SPATS1, SPINK2, SSX3, STK31, STK33, SULT4A1, SVOP, SYCP1, SYT14, TAC1, TAF7L, TAGLN3, TBC1D32, TBX5, TCEAL2, TCF24, TCL1B, TCP11, TCP11X1, TCP11X2, TDRD1, TDRD5, TEKT2, TENT5D, TFCP2L1, THOC1, TLL2, TLX3, TMEFF2, TMEM108, TMEM132A, TMSB15A, TMTC2, TPH1, TPO, TRIM58, TRIML2, TRPC4, TRPM3, TRPM6, TSPAN2, TUBA3E, TUBB8, TULP1, TUSC3, TWIST1, UCP1, ULBP3, UNC5D, URAD, VANGL2, VAX2, VCX, VCX2, VCX3A, VCX3B, VEGFD, VGF, VGLL2, VWA5B1, VWA5B2, WDR17, WNT8B, WRAP73, XAGE2, XAGE5, XKRX, ZAR1, ZC2HC1B, ZCCHC12, ZDBF2, ZFP37, ZFP42, ZFP57, ZFR2, ZIC3, ZKSCAN7, ZNF157, ZNF334, ZNF415, ZNF485, ZNF488, ZNF518B, ZNF519, ZNF585A, ZNF660, ZNF677, ZNF714, ZNF730, ZNF732, ZNF850

Column: ncomms14421-s10.xlsx-Cluster1-5-Unnamed_12
Caption: Supplementary Data 9Gene and lncRNA lists and clusters in co-expression network
Genes (5): AMPH, LCT, NOVA1, ROR2, ZIC3

Column: ncomms14421-s10.xlsx-Cluster1-5-Unnamed_17
Caption: Supplementary Data 9Gene and lncRNA lists and clusters in co-expression network
Genes (151): A2ML1, ATP1B4, BPIFB3, C11orf87, C20orf141, CA1, CLRN2, CRX, CSHL1, CSN3, CST11, CST8, CST9L, CYLC2, DBX2, DEFB105A, DEFB107A, DEFB110, DEFB128, DEFB130A, EIF4E1B, EPPIN-WFDC6, FIMP1, GARIN3, GFRAL, GJA8, GJE1, GLT6D1, GPR6, GSX1, HAND1, HTR1E, IFNA10, IFNA17, IL22, IL25, IL36A, IZUMO3, KCNJ9, KIF2B, KLK15, KLK9, KRT26, KRT3, KRT74, KRT76, KRT84, KRTAP13-1, KRTAP21-2, KRTAP24-1, KRTAP3-1, KRTAP3-2, KRTAP4-2, KRTAP4-3, KRTAP4-6, KRTAP5-3, LACRT, LCE2B, LCE3D, LCE3E, LCE6A, LYZL4, MUC22, MYOG, NANOGNB, NEUROG2, NMS, NMUR2, NOX3, NTSR2, ODF1, ODF4, OR10C1, OR10T2, OR10W1, OR10X1, OR11A1, OR11H1, OR11L1, OR1A1, OR1A2, OR2AJ1, OR2AK2, OR2C3, OR2T2, OR2T35, OR2T7, OR2V2, OR4A47, OR4C3, OR4C5, OR4D6, OR4K13, OR4K2, OR4K5, OR52A1, OR52E2, OR5B17, OR5D14, OR5J2, OR5M9, OR6C6, OR6K6, OR6T1, OR6X1, OR7C2, OR8J3, OR9K2, OTOP1, PDE6C, PRR23A, PRR23B, PRR23C, PTH, RAET1E, RD3, RNASE11, RNASE9, SCNN1G, SFTPA1, SLITRK2, SOST, SPANXN1, SPANXN2, SPANXN4, SPATA19, SPATA31A7, SPRR1B, SPRR2G, SSMEM1, SUN5, TFAP2D, TGM6, TMEM210, TMEM215, TMEM225, TNP2, TPD52L3, TRIM48, TRIM49, TRIM49B, TRIM49D1, TRIM51, USP17L13, VN1R2, WFDC11, WFDC13, WFDC6, WFDC8, ZNF705B, ZP4

Column: ncomms14421-s10.xlsx-Cluster1-5-Unnamed_25
Caption: Supplementary Data 9Gene and lncRNA lists and clusters in co-expression network
Genes (637): A1BG, AADAT, AASS, ABAT, ABCA6, ABCA8, ABCB4, ABCG5, ABCG8, ABHD14B, ABHD2, ACAA1, ACAA2, ACAD11, ACADM, ACADS, ACADSB, ACAT1, ACBD4, ACKR5, ACLY, ACMSD, ACO1, ACOX1, ACOX2, ACSL5, ACSM2A, ACSM2B, ACSM3, ACSM5, ACTG1, ACY1, ACYP2, ADAMTS13, ADAMTSL3, ADGRA1, ADGRA3, ADGRG7, ADH1A, ADH1B, ADH4, ADH6, ADHFE1, ADI1, ADRA1A, ADRA1B, ADRA2B, AFM, AGL, AGMO, AGXT, AGXT2, AKR1D1, AKR7A3, ALAD, ALB, ALDH2, ALDH5A1, ALDH6A1, ALDH7A1, ALDH8A1, ALDOB, AMBP, AMDHD1, AMER1, ANG, ANGPTL3, ANGPTL6, ANKRD24, ANKRD55, ANXA10, AOX1, APOA1, APOA5, APOC1, APOC3, APOC4, APOF, APOH, AQP7, AQP9, AR, ARG1, ARID3C, ARID4A, ARK2C, ARMC5, ART4, ASB4, ASPA, ASPDH, ASPG, ASPRV1, ASS1, ATF7IP2, ATG2A, ATOH8, ATOSA, AVPI1, AZGP1, B3GAT1, BAAT, BBOX1, BCKDHB, BCO2, BDH1, BDH2, BHMT, BKGD, BMP10, BMPER, BOK, C11orf71, C14orf180, C1R, C1RL, C1S, C2orf42, C3, C6, C8A, C8B, C9, CA5A, CALM1, CAT, CAVIN2, CBFA2T3, CCDC38, CCL14, CCL16, CCL23, CCS, CD14, CD160, CD1D, CD244, CD300LG, CD302, CD4, CD5L, CD81, CDC14B, CDH23, CDHR2, CDHR5, CDO1, CEACAM4, CES2, CES5A, CETP, CFAP68, CFAP69, CFHR3, CFHR4, CFI, CFP, CHRNA4, CIDEB, CLDN14, CLEC1B, CLEC3B, CLEC4G, CLEC4M, CLTRN, CLYBL, CMBL, CNDP1, CNGA1, COBLL1, COL18A1, COL25A1, COL6A6, COLEC10, CPAMD8, CPB2, CPEB3, CPED1, CPS1, CPT2, CRADD, CRHBP, CRY2, CRYAA, CRYL1, CTNNA3, CUX2, CXCL14, CXCL2, CYB5A, CYB5D2, CYFIP2, CYGB, CYP1A2, CYP27A1, CYP2A6, CYP2C19, CYP2C8, CYP2C9, CYP2D6, CYP2E1, CYP2J2, CYP39A1, CYP3A4, CYP4A11, CYP4A22, CYP4F12, CYP4F2, CYP4F3, CYP4V2, CYP7B1, CYP8B1, DBH, DCAF11, DCXR, DEPDC7, DHRS1, DHRS12, DHTKD1, DLG2, DMGDH, DMRTA1, DNAJC25, DNASE1L3, DPF3, DPYS, DRD1, DSCAM, DSG1, DUSP10, DUSP16, ECHDC2, ECHS1, ECI2, ECM1, ECM2, EFTUD2, EGR1, EHD3, EHHADH, ELFN1, ENPEP, ENTPD8, EPB41L4B, EPHB1, EPHX2, ERICH3, ESPN, ESR1, ESRP2, ETFDH, ETNK2, ETNPPL, EVA1A, EXOC3L4, EXPH5, F11, F12, F2, F8, F9, FAAH, FAAH2, FABP1, FAH, FAHD2A, FAM13A, FAM149A, FAM167B, FAM186B, FAM9B, FAT4, FAXDC2, FBP1, FCGR2B, FCGRT, FCN2, FCN3, FETUB, FEZ1, FGB, FITM1, FMO4, FNDC5, FOLH1, FOS, FTCD, FTCDNL1, FUOM, FXYD1, FYB2, GABARAPL1, GADD45A, GAMT, GATD3, GBP7, GCDH, GCGR, GCKR, GDF2, GFOD2, GFRA2, GHR, GJC3, GLOD5, GLS2, GLYAT, GLYATL1, GLYCTK, GNAO1, GNE, GNMT, GNRH2, GOT2, GPD1, GPER1, GPHN, GPLD1, GPR146, GPT, GPT2, GRAMD1C, GRAMD2B, GRHPR, GSTZ1, GYS2, HAAO, HAGH, HAMP, HAO1, HAO2, HAPLN4, HDAC6, HDHD3, HEPACAM, HGD, HGFAC, HIBADH, HLF, HMGCL, HP, HPD, HPX, HRG, HSD17B13, HSD17B6, HSD17B8, ID2, IDNK, IER2, IGFALS, IL18R1, IL1RAPL2, IL33, INS-IGF2, ITGAD, ITIH1, ITIH4, IVD, IYD, IZUMO4, KBTBD11, KCND3, KCNJ8, KCNK17, KCNN2, KDM8, KDR, KHK, KIF19, KLKB1, KLRF1, KMO, KNG1, LAP3, LARP1B, LCAT, LCN12, LDHD, LECT2, LEPR, LILRB5, LIME1, LONP2, LPA, LRAT, LRP1, LRRC3, LRRC4, LRRC55, LRRK2, LTK, LYVE1, MAF, MAN1C1, MAOB, MARCO, MASP1, MASP2, MAT1A, MBL2, MFAP3L, MGMT, MIP, MLYCD, MME, MMUT, MOGAT1, MOGAT2, MPPED1, MRC1, MROH8, MST1, MT1A, MT1E, MT1F, MT1G, MT1M, MT1X, MT2A, MTARC2, MTHFD1, MTTP, MYCT1, MYD88, MYO1B, MYOM2, N4BP2L1, NAAA, NAT1, NAT2, NCR1, NDRG2, NDST3, NFKBIA, NGFR, NHERF2, NMRK1, NOL4, NR1I2, NR1I3, NTF3, NUDT6, NUDT7, NXF3, OAF, OGDHL, OIT3, OTC, OXER1, P2RY12, PACRG, PAH, PAIP2B, PANK1, PBLD, PCK1, PCK2, PDE2A, PDE7B, PDK4, PDLIM2, PDLIM5, PEBP1, PECR, PEMT, PEX11G, PFKFB1, PGLYRP2, PGM1, PHLPP1, PHYHD1, PIGV, PIPOX, PITPNM3, PLCG2, PLG, PLGLB1, PLGLB2, PLIN5, PLPP3, PLSCR4, PNPLA7, PON1, PON3, PPM1K, PPP1R3B, PRCP, PROC, PROZ, PSD4, PTH1R, PTPRB, PUS10, PXMP2, RAB17, RAMP3, RANBP3L, RAPH1, RBKS, RBL2, RBP4, RBP5, RCAN1, RCL1, RDH16, RDH5, REPS2, RETSAT, RGN, RIDA, RIPOR3, RMDN2, RNF125, RNF144B, RNF152, RORA, RUNDC3B, SAA4, SAMD4A, SARDH, SAXO4, SCARA5, SCP2, SEC14L2, SEC14L3, SEC62, SELENOP, SERPINA11, SERPINA4, SERPINC1, SERPINF2, SERPING1, SH2D1B, SHBG, SHD, SHPK, SIGIRR, SIGLEC11, SIRT5, SKAP1, SLC10A1, SLC13A5, SLC16A2, SLC16A4, SLC17A2, SLC1A2, SLC22A1, SLC22A10, SLC22A25, SLC23A2, SLC25A15, SLC25A34, SLC25A47, SLC27A2, SLC27A5, SLC2A9, SLC34A1, SLC35D1, SLC37A4, SLC38A4, SLC41A2, SLC46A3, SLC4A4, SLC6A12, SLC9B2, SLCO1B1, SLCO1B3, SLITRK2, SLITRK6, SMCO3, SORBS3, SORD, SORL1, SOWAHB, SOX5, SPDYC, SPIC, SPP2, SPRYD4, SPTBN2, SRD5A1, STAB2, STARD5, STEAP3, STEAP4, SUN2, SUOX, SYNE1, SYT10, SYT9, TAT, TBXA2R, TCHH, TEK, TERB2, TF, TFPI2, TFR2, TGFBR3, TKFC, TLCD4, TM6SF2, TMBIM6, TMEM220, TMEM25, TMEM53, TMEM82, TMT1A, TPPP2, TPRG1, TRAPPC3L, TSLP, TTC36, TTC38, TTPA, TTR, TUBE1, UGP2, UGT1A4, UGT2B10, UGT2B7, UROC1, USH2A, VIPR1, VXN, XDH, ZBTB20, ZFP1, ZG16, ZGPAT, ZKSCAN1, ZMYND12, ZNF385B, ZNF540, ZNF544, ZNF684

Column: ncomms14421-s10.xlsx-Cluster1-5-Unnamed_28
Caption: Supplementary Data 9Gene and lncRNA lists and clusters in co-expression network
Genes (10): AGMO, ALB, DMGDH, DSCAM, F8, FAM13A, FAT4, ITGAD, MYOM2, PTPRB

Column: ncomms14421-s10.xlsx-Cluster1-5-Unnamed_33
Caption: Supplementary Data 9Gene and lncRNA lists and clusters in co-expression network
Genes (86): ABCC8, ANTXRL, AP3M2, ARRDC4, C10orf120, C19orf12, CABS1, CDRT15L2, CITED1, CRNN, CYP27C1, CYP7A1, DCAF8L2, DEFB135, DEFB4A, DNAAF11, E2F5, EFCAB3, ELSPBP1, FBXO2, FOXB1, FSHB, FSTL4, GADL1, GARIN5B, GRXCR1, H2AJ, HMGB4, HOOK3, IKBKB, INSC, IRGC, JPH1, KAT6A, KIFC2, KNCN, KRT6C, LRRC24, MMP26, MYBPC1, NEUROD6, OC90, OR10AG1, OR14I1, OR1D5, OR1I1, OR1S2, OR2T8, OR4C16, OR4F6, OR4L1, OR5AP2, OR5F1, OR5M11, OR6K3, OR6P1, OR6Y1, OR8K1, OR9G4, PCDHA12, PCDHA5, PCDHB1, PDE6H, PLA2G2E, POLB, POM121L12, PRAMEF12, PRLH, RBFOX3, RP1, SCG5, SMR3A, SNX22, SPINT4, SPTBN5, TEX36, TMEM132D, TNFRSF9, TNNI3, TPBGL, TRIM64C, USP17L18, USP17L22, VN1R4, WFDC12, ZBED3

Column: ncomms14421-s10.xlsx-Cluster6-10-Unnamed_1
Caption: Supplementary Data 9Gene and lncRNA lists and clusters in co-expression network
Genes (251): ADAM30, ADGRL2, ADGRL4, ADIPOQ, AIFM2, AKR1B1, AKR1E2, AMY2A, ANO5, ARHGAP29, ASB10, ATP2B2, BCAR3, BCL10, BICC1, BMP4, BMP8A, BPIFA1, BRINP1, BTBD2, C1orf52, CACNB2, CASP12, CATSPERE, CCNP, CD59, CDH7, CELF5, CFAP47, CGREF1, CHI3L1, CHI3L2, CHID1, CHRNA1, CHRNA6, CHRNB3, CKMT2, CLDN16, CLIP3, CMKLR2, CNIH3, COL28A1, CORO6, CPA4, CRISP2, CTF1, CXCL1, CYP1B1, CYP3A7, DCAF12L2, DDAH1, DDR2, DDX53, DENND2B, DHFR2, DNTTIP2, DPH5, DPP4, DR1, DTX1, DTX4, EIF5A2, EPHA6, ERP27, EVI5, FAM171A1, FAT3, FBXW4, FCGBP, FGF10, FGFBP3, FLRT3, FNDC4, FOXC1, FOXP2, FRMD4A, FSCN1, GAL3ST1, GALNT18, GALNT2, GAS2L2, GAST, GDNF, GNAI1, GNG5, GNG5B, GPR37, GPR75, GRIK2, GTF2B, HACD1, HAP1, HBE1, HBG2, HPS6, HPSE2, HS2ST1, IL15RA, INHBB, IRX3, IRX5, ITGBL1, ITIH5, KAZALD1, KCNH1, KCNK13, KCNMA1, KCNQ3, KIF26B, KYAT3, LANCL3, LCNL1, LDB1, LGI1, LGR6, LMO4, LPAR3, LRRC39, LRRC8B, LRRC8D, LRRN4CL, LTF, MAFA, MALRD1, MARCHF8, MATN3, MFSD2B, MIOS, MPPED2, MRGPRX2, MUSTN1, MYBPHL, MYMK, NAV3, NECTIN3, NET1, NPY5R, NTS, NUAK2, NUDT5, NXNL1, NYX, OBSCN, ODAPH, OR2C1, OR51B4, OR51B5, OTOR, PAPLN, PCDHGA4, PCNX4, PCOLCE, PF4V1, PITX1, PKN2, PLCD3, PLIN3, PLXNA2, PNMA1, POMT2, POU2AF2, PPP1R27, PROK1, PRRG1, PRSS50, PRXL2A, PTGDS, PTGFR, PTPN4, PTPRD, PWWP3B, RAB3C, RASGRF2, RASSF4, RASSF9, RBM20, RHEX, RNF223, RPAP2, RPF1, RRAS2, RTL8B, RWDD3, RYR3, SACK1B, SBF2, SCN9A, SCTR, SCUBE2, SELENOF, SEMA3C, SEMA3E, SERGEF, SH3GLB1, SIX2, SLC16A8, SLC18A3, SLC25A16, SLC25A23, SLC26A4, SLC2A10, SLC35A3, SLC35G1, SLC44A3, SLC71A1, SLC7A10, SLITRK1, SLITRK5, SMARCD3, SMIM10, SNX10, SORCS2, SOSTDC1, SOX6, SSPN, STIM1, SYDE2, TACR2, TCAP, TCEAL3, TGFB2, TGFBR3L, TLL1, TLR5, TMED5, TMEM139, TMEM72, TMPRSS15, TMPRSS7, TNC, TNFSF15, TP63, TRIM8, TUB, TUBB4A, TYSND1, UPK3A, VEPH1, VLDLR, VMO1, VSX1, WDR86, WDR88, WFIKKN2, ZFP28, ZMAT4, ZNF223, ZNF471, ZNF577, ZNF667, ZNF83

Column: ncomms14421-s10.xlsx-Cluster6-10-Unnamed_9
Caption: Supplementary Data 9Gene and lncRNA lists and clusters in co-expression network
Genes (277): ACE, ACSS1, ACTL8, ADAM11, ADAM32, AICDA, AKAP12, ALDH3A1, ALX4, ANKDD1A, ANKRD2, ANKRD27, AP1G2, AP3B2, APLP1, ARHGAP27, ARHGEF1, ARHGEF28, ARHGEF4, ARX, ASIC3, ATP1A3, BGLAP, BTBD7, CACNA1B, CACNA1I, CACNB3, CADM3, CADM4, CALCR, CAMKK1, CARD8, CARMIL3, CBR3, CBY1, CCDC102A, CCDC136, CCDC141, CCDC74B, CCRL2, CD9, CDC20B, CDKL1, CDY2A, CELF6, CEP89, CILK1, CIRSR, CKMT1A, CKMT1B, CLPSL2, COL7A1, CPAP, CPLX1, CRHR1, CTXN2, DAPK2, DCAF17, DDIT4L, DEPDC5, DLGAP3, DLX1, DMKN, DNAH10, DNAH12, DNAJC10, DOCK3, DRC5, DUSP15, DYNC1I2, DYRK4, EBF4, EML2, EMX2, EN1, ERICH1, F2RL2, FAAP24, FAM124A, FAM171A2, FAM171B, FAM209A, FAM53B, FAM78B, FBXO41, FERMT1, FGF17, FIBCD1, FOXF2, FOXL2NB, FXYD5, FZD2, GCLC, GCNT2, GFRA3, GHRHR, GLP1R, GOLGA5, GOLGA7B, GPATCH1, GPR135, GPR155, GPR161, GPRIN1, GRAMD1A, GRIN1, GRIP1, GRK6, GSTA3, GSTA4, GUCY2D, HELT, HES7, HEXD, HHIPL2, HIPK4, HOXB13, HOXC12, HOXD1, HOXD12, HSFY1, HSFY2, HSPB3, IL36R, INPP4A, IQSEC3, ITPK1, KCNA2, KCNG1, KCNH4, KCNJ4, KCTD15, KHDC4, KIAA0408, KLHL31, KRTAP4-1, KRTAP4-12, KRTDAP, LHFPL4, LHX1, LHX3, LHX5, LRFN1, LRFN2, LYPD1, MAB21L1, MADCAM1, MAML1, MAP3K20, MEIS3, METAP1D, METTL8, MGAT4B, MINAR1, MNX1, MROH2A, MSX1, MTCL3, MTRF1, MYEF2, MYT1, NANOS1, NEK3, NEK5, NES, NIBAN2, NKX2-1, NKX2-5, NPAS3, NPHS1, NPIPB8, NPM2, NSUN3, NUDT19, NUMBL, OLA1, OR10J5, OR5P2, OR5P3, OTUD7A, P2RX5, PCDH17, PCDHA11, PCDHA2, PCDHB10, PCDHB16, PCDHB4, PCDHB6, PCDHB8, PCDHGB2, PDK1, PELI2, PI3, PLD2, PLK5, PNMA2, POGK, POLR3C, POP4, PPM1M, PPM1N, PRAC1, PRDM13, PRXL2C, PTF1A, PTGES, RASL10B, RBM42, RBM45, RGS9BP, RNF115, RPS17, RTN2, RUFY1, RUNDC3A, SBSN, SCN3B, SDK2, SESTD1, SETD4, SH2D5, SIM2, SKOR1, SLC29A1, SLC47A2, SLC6A8, SPEG, SPMIP10, SPTA1, STAC, STK39, STMN3, STON1, STON1-GTF2A1L, STX8, SYNDIG1, TBC1D9B, TBKBP1, TCP11L1, TLCD5, TLK1, TMC1, TMC2, TMEM147, TMEM14B, TMEM158, TMEM163, TMEM229A, TMEM240, TMEM74B, TNNT1, TNNT2, TRIM54, TSPAN17, TTC7A, TTN, UCN2, UGT1A7, UIMC1, URI1, VPS36, VWA5A, WSCD1, YBX3, ZBTB41, ZC3H15, ZFP92, ZNF181, ZNF30, ZNF302, ZNF337, ZNF346, ZNF461, ZNF567, ZNF596, ZNF792, ZNF830

Column: ncomms14421-s10.xlsx-Cluster6-10-Unnamed_17
Caption: Supplementary Data 9Gene and lncRNA lists and clusters in co-expression network
Genes (91): AADACL3, ADAD1, AKAP14, ASZ1, ATP6V1G3, AURKC, B9D1, BRME1, C19orf53, CASP14, CCDC172, CPXCR1, CSTL1, CTDNEP1, DMRTB1, FAM117A, FREM1, FRMPD1, GAB4, GABBR2, GABRG1, GRP, H1-7, HEPHL1, IGSF21, ITIH6, KCNH8, KLLN, LMX1B, LSS, LYPD8, MAGEB10, MCCC1, MCHR2, MRAP, NDST4, NPR2, NYNRIN, OR4B1, OR4S1, OR4X1, OR4X2, OR51I1, PAGE1, PASD1, PCDH10, PCDHGA8, PDHA2, PEG10, PHF7, PM20D1, PRKACA, PTH2R, RPL10L, SCN11A, SERPINI2, SH2D4B, SLC25A48, SLC36A1, SLCO6A1, SLITRK3, SOHLH1, SPATA31D1, SSX2, SSX2B, SSX4, SSX4B, SSX5, SSX7, STARD6, TEX101, TFDP3, TKTL2, TMEM132B, TOPAZ1, TPH2, TRDN, TRIM50, TRIM74, TUBA3C, UGT3A2, VCY, VCY1B, YBX2, YJU2B, ZNF287, ZNF454, ZNF534, ZNF679, ZNF728, ZNF99

Column: ncomms14421-s10.xlsx-Cluster6-10-Unnamed_25
Caption: Supplementary Data 9Gene and lncRNA lists and clusters in co-expression network
Genes (536): ACTL6A, ACTR6, ADRM1, ADSL, AIRIM, AKIRIN1, ALYREF, AMD1, AMIGO3, ANAPC1, ANAPC5, ANAPC7, ANKLE2, ANLN, APEX1, AQR, ARF3, ARFGAP1, ARHGAP11A, ARHGAP11B, ARHGAP39, ARHGEF39, ARID3B, ARL6IP6, ASIC1, ASXL1, ATAD3A, ATAD3B, ATAD5, ATIC, ATP2B1, ATP5MC2, ATP6V0A2, ATXN7L2, AUNIP, AURKA, AURKB, B3GALNT1, BAK1, BARD1, BCOR, BIRC5, BLM, BMERB1, BRCA1, BRCA2, BTBD3, BTF3L4, BUB1, BUB1B, BUB3, C10orf88, C18orf54, C21orf58, C4orf46, CABIN1, CBX1, CCDC137, CCDC34, CCNA2, CCNB1, CCNB2, CCNF, CCT2, CCT8, CDC20, CDC25A, CDC25C, CDC45, CDC7, CDCA2, CDCA3, CDCA4, CDCA5, CDCA8, CDH8, CDK4, CDKAL1, CDT1, CENPA, CENPE, CENPF, CENPH, CENPI, CENPK, CENPM, CENPN, CENPP, CENPQ, CENPW, CEP152, CEP250, CEP55, CERS5, CHAF1A, CHD4, CHEK1, CHTF18, CIP2A, CIT, CKAP2L, CKAP5, CKS2, CLIC1, CLSPN, CNOT6, CNOT9, CPSF6, CSE1L, CSNK1G1, CSNK2A1, CSNK2A3, CSTF2, CTDSPL2, CTSV, DARS1, DAXX, DBNDD2, DCLRE1B, DDAH2, DDIAS, DDX11, DDX20, DDX27, DDX55, DEPDC1, DHRS13, DHX9, DIS3L2, DLG5, DLGAP5, DNA2, DNAJC14, DNAJC9, DOT1L, DPH2, DPM1, DSCC1, DTYMK, E2F2, ECT2, EHMT2, EIF2B1, EMC1, EME1, ERCC6L, ESCO2, ESPL1, EWSR1, EXO1, EYA3, EZH2, FAM24B, FANCB, FANCD2, FANCE, FANCG, FANCI, FANCM, FBL, FIGNL1, FIRRM, FOXM1, FTSJ3, FUBP1, GAS2L3, GINS1, GINS3, GK5, GLO1, GMPS, GNL1, GPR19, GPSM2, GSTCD, GTF3C3, GTSE1, H1-2, H1-4, H1-5, H2AC11, H2AC12, H2AC13, H2AC14, H2AC15, H2AC16, H2AC17, H2AC18, H2AC19, H2AC20, H2AC21, H2AC4, H2AC6, H2AC7, H2AC8, H2AX, H2AZ2, H2BC11, H2BC13, H2BC15, H2BC17, H2BC18, H2BC21, H2BC3, H2BC5, H3C10, H3C11, H3C14, H3C15, H3C2, H3C3, H3C4, H4C1, H4C11, H4C12, H4C13, H4C14, H4C15, H4C2, H4C3, H4C5, H4C8, H4C9, HAUS2, HAUS6, HAUS8, HDAC1, HELLS, HJURP, HMGA1, HMGXB4, HMMR, HNRNPR, HROB, HYAL3, IFT56, IGF2BP3, IL12A, ILF3, INCENP, INTS1, IPO4, ISY1, ITGB3BP, KANSL2, KDM1A, KIF11, KIF14, KIF15, KIF18A, KIF18B, KIF20A, KIF20B, KIF23, KIF2C, KIF4A, KIF4B, KIFC1, KLHDC3, KNSTRN, KNTC1, KPNA2, LAMB1, LEMD3, LIN9, LMNB1, LMNB2, LRRC1, LSM14B, LSM2, MACROH2A1, MAD2L1, MAGEF1, MAGOH, MAPKAPK5, MAPRE1, MARCKSL1, MCM10, MCM2, MCM4, MCM5, MCM7, MCM8, MCRS1, MED12, MELK, MFGE8, MGA, MGME1, MIS18A, MKI67, MMD, MND1, MOB4, MRGBP, MRPL28, MRPL42, MRS2, MRTO4, MSH2, MTBP, MTCL2, MTFP1, MTFR2, MXD3, MYBL2, MYG1, MYL6B, NAA25, NAA50, NABP2, NAP1L1, NARF, NASP, NCAPD2, NCAPG, NCAPH, NCAPH2, NCDN, NDC1, NDC80, NEDD1, NELFCD, NELFE, NEMP1, NFYA, NMB, NOP56, NSD2, NUDT1, NUF2, NUP107, NUP153, NUP205, NUP37, NUSAP1, OIP5, ORC1, ORC6, PAFAH1B3, PANK2, PARPBP, PBK, PCED1A, PCLAF, PDSS1, PEDS1, PFDN4, PGAM5, PHETA1, PHF19, PHF5A, PIF1, PIGU, PIGW, PIMREG, PLCG1, PLEKHA8, PLK1, PLK4, POC1A, POLD1, POLE2, POLQ, POLR2D, PPIH, PPIL1, PRC1, PRELID3B, PRIM1, PRPF38A, PRPF40A, PRPF40B, PRR11, PSMC3IP, PSMD1, PSPC1, PSRC1, PTCD3, PTTG1, PXYLP1, QSOX2, RAB23, RACGAP1, RAD51, RAD51AP1, RAD54B, RAD54L, RAE1, RALGAPB, RALY, RAN, RAPGEFL1, RBM15, RBM28, RCC1, RCC2, RCN2, REEP4, RFC4, RHNO1, RIBC2, RIF1, RMI2, RNASEH2A, RNF144A, RNF220, RNF34, RNF41, RPA2, RPA3, RPF2, RPIA, RRP12, RUMY1, RUMY2, SACK1D, SAE1, SAP130, SARNP, SASS6, SEC23B, SEC23IP, SENP1, SFPQ, SGO1, SGO2, SHCBP1, SINHCAF, SIX4, SKA1, SKA3, SLF1, SMARCB1, SMARCC1, SMARCD1, SMC2, SMC3, SMC4, SMPD4, SNRNP200, SNRNP40, SNRPB, SNRPB2, SNRPD1, SNRPD2, SNRPF, SNRPG, SPAG5, SPATC1L, SPATS2, SPC24, SPC25, SPDL1, SPICE1, SPINDOC, SRRT, SRSF3, SRSF9, SSRP1, STIL, STK25, STMN1, STX1A, STXBP4, SVBP, TACC3, TAF11, TARBP2, TCEANC2, TEDC2, THOC5, TIAM1, TICRR, TIMELESS, TIPIN, TK1, TMEM101, TMEM201, TMEM237, TMPO, TOE1, TOMM22, TOMM34, TONSL, TOP2A, TOP3B, TOPBP1, TPD52L2, TPX2, TRA2B, TRAIP, TRAK2, TRANK1, TRIM28, TRIM59, TRIP13, TRMT6, TROAP, TSPAN3, TTI1, TTK, TUBA1B, TUBA1C, TUBB, TUBB4B, TUBD1, TUBG1, U2SURP, UBE2C, UBE2S, UBE2T, UNK, USP37, USP39, UTP20, VANGL1, WDHD1, WDR73, WDR75, XPO1, XPO5, XRCC2, XRCC5, XRCC6, XRN2, YAE1, YEATS4, ZCCHC3, ZMYM1, ZNF664, ZNF724, ZSCAN20, ZSWIM1, ZWILCH, ZWINT

Column: ncomms14421-s10.xlsx-Cluster6-10-Unnamed_28
Caption: Supplementary Data 9Gene and lncRNA lists and clusters in co-expression network
Genes (7): BLM, H4C2, KNTC1, NUP205, SMC3, SPDL1, XRCC2

Column: ncomms14421-s10.xlsx-Cluster6-10-Unnamed_33
Caption: Supplementary Data 9Gene and lncRNA lists and clusters in co-expression network
Genes (158): ADAMTS20, ADAMTS6, AGR2, AGR3, AGTR1, ANO9, AREG, ARL14, ATP13A4, ATP13A5, B3GALT2, B9D2, C1QL4, C2CD4C, C6orf141, C8orf34, CALB2, CALY, CAPN8, CAV1, CAV2, CCDC78, CD1A, CD207, CDH16, CFAP36, CIMAP1C, CLDN18, CLEC2A, CLEC2B, CNTNAP5, CT55, CTAG2, DEPDC1B, DNAH7, DSEL, EEIG2, ELOVL7, FLNA, G6PD, GJA3, GLRA2, GMCL1, GPR153, HAGHL, HAS2, HOXB3, HOXB5, HOXB6, HOXB7, HR, HTR1A, ICA1L, IFT74, IL11, IL22RA2, INTU, ITGB4, ITM2A, KCND2, KCNH3, KIAA0319, KLHL4, KRT15, KRT20, KRT25, KRTAP1-1, LCE1B, LCE1C, LCE1D, LRRC56, LYPD6B, MACC1, MAPK11, MISP, MS4A13, MYL10, NEB, NEO1, NFE2L3, NIPA1, NLGN1, ONECUT3, OOSP2, OR10Q1, OR52E6, OR7C1, OVCH1, PADI3, PAEP, PAK5, PDE5A, PHLDA2, PIGL, PLA2G3, PLPPR4, POF1B, PPDPFL, PPP1R14D, PPY, PRDM11, PRKG2, PRSS21, PSORS1C1, PTGER4, RAB27B, REG4, RGS17, RGS6, RHAG, RHOV, RIC8B, RIMKLA, RIMS2, RIN1, RIPPLY2, RPRD1A, S100B, SCGB1A1, SERPINB5, SFI1, SGPP2, SH3TC2, SHISAL2B, SLC12A2, SLC52A3, SPANXA1, SPANXA2, SPANXC, SPANXD, ST6GALNAC5, STK32A, SYT1, TAAR1, TACR3, TES, TFF1, TFF2, TGIF2LY, TLDC2, TNFRSF12A, TP53TG3, TP53TG3B, TP53TG3C, TP53TG3D, TRPV6, TSPAN1, TSPAN12, TSPY10, TUBAL3, UBXN11, UGT1A10, UNC13A, UPK1B, USH1C, UTS2B, VSIG1, ZNF716

Column: ncomms14421-s10.xlsx-Cluster11-15-Unnamed_1
Caption: Supplementary Data 9Gene and lncRNA lists and clusters in co-expression network
Genes (133): A4GNT, AIRE, ALOX15B, AMER2, AQP12A, AQP12B, AQP5, ASB18, ATP2B3, BARX2, BEND5, BMPR1B, BNIP5, BTBD17, C3orf80, CCDC160, CCDC60, CDK5R2, CEL, CELA2A, CELF3, CFAP95, CGB2, CHRNB2, CLPS, CPA1, CPA2, CRABP1, CRYBA2, CTAG1A, CTAG1B, CTRB1, CTRB2, CTXN1, CUZD1, DAPL1, DBX1, DEFA5, DLK2, DMBT1, DMRT3, EFS, ELAVL3, EPHA8, ERC2, FAM25A, FBP2, FBXL13, FEV, GATA6, GPR27, GRIK5, GSC, GUCA1C, H2BW1, HOXA1, HOXC4, HYDIN, IGSF9B, IL17RD, INA, IRX6, KCNE2, KCNMB2, KCTD8, KIRREL2, KRT35, KRTAP20-4, LHFPL1, LIPF, MAGEC1, MAGEC3, MATN4, MEX3A, MGAT5B, MRGPRE, MYT1L, NEFH, NHS, NKAIN1, NKX2-2, NMRK2, NPY, OR10G4, OR2J2, OR4D5, OR8D4, PAK3, PCSK1, PHF21B, PLAAT5, PNLIP, PNLIPRP1, POMC, PRIMA1, PRLHR, PTPRN, PYY, RBP2, RBPJL, REG3G, RESP18, RFLNA, RIMS4, RNASE2, RTL6, SCN2A, SCN4A, SHCBP1L, SLC35D3, SLC6A17, SOX21, SPMIP5, SRPK3, SST, ST8SIA2, STAC2, SYCP2L, SYT16, SYT6, TEX55, TKTL1, TMSB15B, TRH, TTLL8, TULP2, UNC79, VWA2, XKR7, ZBBX, ZBTB12, ZNF703, ZNF8

Column: ncomms14421-s10.xlsx-Cluster11-15-Unnamed_9
Caption: Supplementary Data 9Gene and lncRNA lists and clusters in co-expression network
Genes (188): ABCC12, ABHD12B, ACAP3, ADCYAP1R1, ADGRF4, ALDH3B2, ANXA3, APOBEC3B, ARHGAP8, ARTN, ASB5, ATP6V0A4, AVPR1B, C11orf52, C11orf86, C1QTNF12, C1QTNF9B, CACNA1G, CALB1, CALCB, CALML3, CAPS, CASR, CD164L2, CEACAM6, CEACAM7, CENATAC, CEP85, CER1, CHRM5, CKM, CLCNKB, CLDN19, CLDN3, CLDN6, CLPSL1, CNGB1, COX8C, CPT1C, CRH, CRYGD, CSH1, CSH2, CTSE, CTXN3, CXCL17, CYP24A1, CYP2F1, DLX3, DLX4, DNMT3B, DPEP3, DUSP8, DUXA, EDN3, EFCAB8, ENOX1, EPCAM, EPHA7, EPHB3, EPN3, EPOP, EXTL1, FBLN7, FLRT2, FOLR1, FOLR3, FXYD6-FXYD2, GGTLC1, GH2, GIP, GOT1L1, GPRIN2, GPX5, GRIN2D, GUCA1A, GUCA2A, H2BC26, HORMAD1, HTR3E, JPH3, KDF1, KIF5C, KLHL34, KLK12, KLK8, KPNA7, KRT40, LAYN, LEMD1, LGSN, LMTK3, LRRN1, LY6K, LYPD4, M1AP, MAGEA4, MAGEB16, MARCHF9, MDFI, MFSD6L, MORN3, MRGPRF, MYH6, MYOD1, NCCRP1, NDRG4, NECTIN4, NLRP2, NLRP7, NOBOX, NPPB, OR10H1, OR4F5, OR4M2, OR4N4, OTUD6A, OTULINL, OVOL2, PAK6, PCARE, PDIA2, PIWIL3, PLA2G2F, PLA2G4F, PNMA5, POTEF, PROCR, PRR23E, PRRT3, PRSS22, PRSS38, PRSS8, PSG3, RBBP8NL, RCE1, REDIC1, RGL2, RGS8, ROBO2, RPS6KA6, RTN4RL2, SCEL, SCIN, SCN1A, SDR16C5, SFTA2, SHISAL2A, SLC16A3, SLC29A4, SLC39A4, SLC43A3, SLC44A4, SLC5A5, SPZ1, SRRM4, SSH3, SSUH2, SYP, TAC3, TCN1, TENM4, TENT5B, TEX11, TEX13B, TLX2, TMEM278, TMEM61, TMPRSS11E, TMPRSS11F, TMPRSS13, TMPRSS4, TRIM43, TSPY1, TSPY2, TSPY3, TSPY4, TSPY8, TSPYL6, UNC13C, USH1G, USP26, VGLL1, WFDC2, ZNF479, ZNF878, ZPLD1, ZSCAN5B

Column: ncomms14421-s10.xlsx-Cluster11-15-Unnamed_17
Caption: Supplementary Data 9Gene and lncRNA lists and clusters in co-expression network
Genes (202): AADACL4, ACY3, ADAMTS12, AIP, ALX1, AMDHD2, ANKRD13D, ANKRD22, APOBEC2, ASB11, ASIC4, ATP8A2, BAG2, C1QTNF3, C4orf17, CABP4, CACNA2D2, CALCA, CASP5, CBLN1, CCDC71, CCN6, CCNB3, CCNJL, CD276, CD7, CDH18, CDH26, CDK2AP2, CELA3B, CFAP107, CHAC1, CHRDL1, CHRNA9, CHST14, CIB2, CLCF1, CNTFR, COL21A1, CORO1B, CPNE7, CRABP2, CRYAB, CSK, CT47A1, CT47A10, CT47A11, CT47A12, CT47A2, CT47A3, CT47A4, CT47A5, CT47A6, CT47A7, CT47A8, CT47A9, CT47B1, CTNS, DBNDD1, DCAF4L2, DGKB, DNAAF4, DPEP1, DRAM1, DRD4, DSG4, EFHC2, ELAPOR1, ELF5, FABP7, FAM151A, FAM170A, FAM174B, FCER1G, FST, FXYD2, GDF11, GET4, GLCCI1, GLI3, GPAT4, GPBAR1, GRAMD2A, GRID2, GRIK1, GSTP1, H4C7, HAPLN3, HEXA, HHLA2, HOXC5, HOXC8, HRC, HSPB2, HVCN1, ICAM2, IMP3, INSL6, IQCJ-SCHIP1, ISL2, KCNE4, KCNH6, KCNH7, KDM2A, KIAA1586, KIF6, KLHL41, KRT24, KRT79, L1TD1, LAMB4, LCTL, LDHB, LEFTY1, LEFTY2, LFNG, LGALS16, LIN28A, LRRC17, LTA4H, LZTS3, MAP1A, MIOX, MIXL1, MYPN, NAP1L3, NDUFV1, NOTO, NPTN, OR6C70, PAGE2, PAGE5, PC, PDE4D, PFKM, PGAM2, PGF, PHF3, PIK3R6, PITPNM1, PLTP, POLD4, POM121L2, PPAN-P2RY11, PPP1CA, PPT2, PRIM2, PRKCD, RAD9A, RASGRP2, RBM4, RBM4B, RBMY1A1, RBMY1B, RBMY1F, RBMY1J, RHOH, RIPK2, RPAP1, RPL9, RPS6KB2, SCG3, SCN2B, SCUBE3, SLC22A16, SLC22A8, SLC25A12, SLC2A4, SLC38A8, SLC45A2, SPART, SPIN2A, SPRR2F, SPX, STEAP1B, SUV39H1, SYT12, TAMALIN, TBPL2, TCEAL5, TCEAL7, TEX47, THBS4, TMEM134, TMEM212, TMEM266, TMEM35A, TNP1, TPTE2, TRAF4, TRIM60, TRPM1, UGT2B28, VPS18, WARS1, XG, ZBED2, ZDHHC4, ZFYVE19, ZNF451, ZNF541, ZNF804B
